Paper: PMC9321791
Source: Rummagene, which extracts columns of genes from supplementary tables. Genes are given as human symbols even where the study used another organism, and not in the table's order.

Column: viruses-14-01550.nxml--Protein
Caption: proteins in PK15 cells in response to PCV2 were shown in Table 1 and **Table 2**  Top 10 up-regulated proteins induced by PCV2 Cap digestionKRT1TMX3PFN1EHD2UAP1L1DDX39AMRPL16KLC1
Genes (8): UAP1L1, EHD2, KLC1, TMX3, DDX39A, KRT1, PFN1, MRPL16
